Source: Rummagene, which extracts columns of genes from supplementary tables. Genes are given as human symbols even where the study used another organism, and not in the table's order.

Genes (2282): A1CF, A4GALT, AAAS, AACS, AASDHPPT, AASS, ABAT, ABCA2, ABCD2, ABCF3, ABHD12B, ABHD18, ABHD2, ABI1, ABI3, ABI3BP, ABLIM1, ABLIM2, ABRAXAS1, ABTB3, ACAA1, ACAD10, ACAD11, ACADL, ACADS, ACAN, ACAP1, ACAT1, ACAT2, ACMSD, ACOT7, ACOT9, ACP6, ACR, ACSBG2, ACSL1, ACSL4, ACSL5, ACTA2, ACTN1, ACTN4, ACVR1, ACVRL1, ADAD2, ADAM12, ADAM15, ADAM23, ADAM28, ADAMTS15, ADAMTS20, ADAMTS4, ADAMTS5, ADAMTS6, ADAMTSL5, ADARB2, ADCK1, ADCY3, ADCY4, ADCY5, ADCYAP1R1, ADD2, ADGRB3, ADGRE5, ADGRF5, ADGRG2, ADGRL1, ADORA2A, ADPRH, ADRA2A, ADRA2B, ADRB3, AFAP1L1, AGBL5, AGFG2, AGMO, AGPAT2, AGPAT3, AGPAT4, AGTR2, AHCYL2, AHNAK, AIDA, AIFM3, AIRE, AKAP6, ALAS1, ALDH1A3, ALDH8A1, ALG13, ALG3, ALK, ALLC, ALMS1, ALOX5AP, ALPK2, ALPL, ALX4, AMD1, AMHR2, AMIGO1, AMIGO3, AMN, AMOTL1, ANGPT1, ANGPTL6, ANHX, ANKRD13B, ANKRD13C, ANKRD13D, ANKRD2, ANKRD34A, ANKRD42, ANKRD44, ANKRD54, ANKRD55, ANKS4B, ANO3, ANO4, ANO5, ANO8, ANP32A, ANPEP, ANXA10, AOC3, AP1G2, AP3B2, APBA2, APC2, APLP1, APOH, APOLD1, APOM, APPL2, AQP10, AQR, ARAP3, ARB2A, ARFGAP3, ARFGEF2, ARFGEF3, ARHGAP18, ARHGAP20, ARHGAP21, ARHGAP25, ARHGAP26, ARHGAP27, ARHGAP33, ARHGAP4, ARHGAP40, ARHGEF1, ARHGEF10, ARHGEF16, ARHGEF2, ARHGEF25, ARHGEF28, ARHGEF3, ARHGEF7, ARHGEF9, ARID1B, ARL4C, ARMC9, ARNT2, ARR3, ARRB1, ARRDC3, ARSB, ARSG, ARSK, ARTN, ASB9, ASF1B, ASIP, ASMTL, ASPA, ASPHD1, ASRGL1, ASTN1, ASTN2, ATCAY, ATF7IP2, ATG10, ATG16L2, ATL2, ATL3, ATOX1, ATP11B, ATP13A2, ATP1B2, ATP2B3, ATP4A, ATP6V1B1, ATP6V1C2, ATP8B2, ATRIP, ATRN, ATXN7, AUH, AUP1, AVEN, AXDND1, AXIN2, AXL, B3GAT3, B3GNT2, B3GNT9, B4GALT1, BAALC, BACE2, BAG1, BAHD1, BAIAP2L2, BANF2, BARD1, BBS10, BBS7, BCAM, BCAP31, BCAS1, BCAT1, BCKDHA, BCL2, BCL6B, BCL7B, BCOR, BCORL1, BDKRB2, BDNF, BEAN1, BEGAIN, BEST2, BGN, BICC1, BLNK, BMP1, BMP15, BMP2, BMP6, BMP7, BNC2, BNIP2, BNIP3, BNIPL, BOC, BPIFB4, BRINP2, BRMS1L, BSCL2, BSG, BTBD17, BTBD9, BTD, BTG1, BTK, C1GALT1, C1QL1, C1QTNF1, C1QTNF4, C1QTNF5, C5AR1, C6, CA4, CACHD1, CACNA1D, CACNG2, CACNG5, CACNG8, CADM1, CADM3, CADM4, CALB2, CALCRL, CALD1, CAMK1, CAMK1D, CAMK2N1, CAMK4, CAMKMT, CAMLG, CANT1, CAPN2, CAPN6, CAPSL, CARD10, CARMIL3, CARTPT, CASR, CAST, CASZ1, CATIP, CATSPER4, CATSPERT, CAV1, CAVIN1, CAVIN2, CBARP, CBLB, CBLN1, CBR4, CBX7, CCDC120, CCDC126, CCDC13, CCDC159, CCDC180, CCDC183, CCDC27, CCDC33, CCDC60, CCDC61, CCDC68, CCDC77, CCDC81, CCHCR1, CCM2L, CCNB1IP1, CCNG1, CCNK, CCNP, CCNQ, CD164, CD2AP, CD302, CD320, CD34, CD38, CD40, CD5, CD79A, CD79B, CD81, CD82, CD93, CD96, CD99L2, CDA, CDC25B, CDC25C, CDC42BPG, CDC42EP2, CDC50A, CDC6, CDC7, CDCA7, CDCA7L, CDH13, CDH22, CDH26, CDH5, CDH9, CDHR1, CDHR4, CDK16, CDK2, CDK20, CDK5R2, CDKL2, CDKN2C, CEBPA, CELF3, CELF6, CELSR2, CELSR3, CEMIP, CEND1, CENPF, CEP41, CEP85, CERCAM, CERK, CERS1, CERS4, CFAP126, CFAP45, CFAP52, CFAP97, CFD, CFI, CGN, CGNL1, CGRRF1, CHAC1, CHAF1B, CHAT, CHCHD6, CHD3, CHD8, CHEK1, CHMP4C, CHPF, CHRDL2, CHRFAM7A, CHRNB2, CHRNE, CHST10, CHST14, CHST2, CHTF18, CIITA, CIMAP1B, CIMIP4, CIPC, CIZ1, CLCN2, CLCN3, CLCN4, CLDN15, CLEC14A, CLIC1, CLIC4, CLIP2, CLMN, CLSTN3, CLTC, CLYBL, CMKLR1, CNBD2, CNDP2, CNIH3, CNKSR1, CNKSR3, CNN1, CNNM2, CNOT12, CNOT9, CNPPD1, CNPY1, CNR1, CNTN5, CNTNAP2, CNTRL, COBLL1, COG1, COL12A1, COL14A1, COL16A1, COL1A2, COL20A1, COL25A1, COL3A1, COL4A3, COL4A4, COL4A6, COL5A1, COL5A2, COL5A3, COL6A1, COL6A6, COL7A1, COL8A2, COLEC10, COLEC11, COLQ, COPS2, CORO1A, CORO1C, CORO2A, CORO6, CPA2, CPA6, CPAMD8, CPE, CPEB1, CPED1, CPLX3, CPNE2, CPNE4, CPNE5, CPNE6, CPNE7, CPNE8, CPNE9, CPQ, CPS1, CPT1C, CPVL, CPXM2, CRACR2A, CRACR2B, CRB1, CRB3, CREB3L1, CREG2, CRIM1, CRIP1, CRISPLD2, CRTC1, CRYAB, CRYBB2, CRYBG2, CSF1R, CSMD1, CSMD3, CSPG4, CSPG5, CTC1, CTCFL, CTIF, CTNNA1, CTNNBIP1, CTNS, CTSH, CTSS, CUBN, CUL1, CX3CR1, CYFIP1, CYLD, CYTIP, DAD1, DAO, DCHS1, DCLK2, DCLK3, DCN, DCST2, DCT, DCTN1, DCTPP1, DCUN1D4, DDC, DDHD1, DDIT4, DDR2, DDX1, DDX11, DDX25, DDX27, DDX51, DENND2A, DENND2B, DENND4B, DENND5A, DEPDC7, DEPTOR, DGAT1, DGAT2, DGKZ, DGUOK, DHCR24, DHRS12, DHX30, DHX33, DHX37, DIO2, DIO3, DIPK1B, DIS3L, DISC1, DLC1, DLG4, DLL4, DLX2, DMBX1, DMC1, DMD, DMGDH, DMRT1, DMRTA1, DMRTB1, DMXL2, DNAAF1, DNAAF4, DNAH1, DNAH2, DNAI7, DNAJB5, DNAJC18, DNAJC22, DNAJC6, DNASE1L3, DNASE2, DNM1, DNMT3L, DNTTIP2, DOCK10, DOCK11, DOCK4, DOCK6, DOLK, DPAGT1, DPEP1, DPH3, DPP6, DPYSL3, DPYSL5, DRC1, DRC11, DRC2, DRC5, DRC7, DRC9, DRGX, DSCAML1, DSE, DST, DTL, DTNB, DUS3L, DUSP15, DUSP16, DUSP2, DUSP8, DUSP9, DYDC1, DYM, DYNC1H1, DYNC2I2, DYSF, E4F1, EBF1, EBPL, ECEL1, ECM1, ECPAS, ECSCR, EDA, EDA2R, EDNRA, EEF2KMT, EEIG2, EFCAB12, EFCAB5, EFCAB9, EFEMP1, EFHC2, EFNA1, EFNA3, EFNA4, EFR3A, EGLN2, EHBP1, EHD2, EHHADH, ELAPOR1, ELAPOR2, ELAVL2, ELAVL3, ELAVL4, ELFN1, ELL, ELMOD1, ELMOD3, ELN, ELOVL4, EMC1, EMC6, EMCN, EML3, EMP2, ENC1, ENDOV, ENKD1, ENO2, ENTPD2, ENTPD6, ENTPD8, ENTREP2, ENTREP3, EPAS1, EPB41L3, EPB41L4B, EPHA2, EPHB2, EPHB3, EPHX3, EPHX4, EPS8, EPS8L3, ERBB2, ERCC6L, ERG, ERICH5, ERN1, ERO1A, ERP27, ERRFI1, ESAM, ESPL1, ESR1, ESR2, ESRRB, ESRRG, ETHE1, ETNPPL, EVI2A, EVI5L, EVL, EXOC3L1, EXOC6B, EXOSC9, EXT1, EXTL1, EYA3, EZH1, F11R, FA2H, FAAH2, FAAP100, FADS2, FADS6, FAM110A, FAM114A1, FAM117B, FAM120B, FAM124A, FAM149A, FAM167B, FAM169A, FAM171A2, FAM178B, FAM180B, FAM219A, FAM219B, FAM221B, FAM222A, FAM43A, FAM76B, FAM78A, FAM78B, FAM89A, FANCD2, FANCF, FANCG, FANCI, FARP2, FASTKD2, FBLN2, FBLN5, FBN1, FBN3, FBXL16, FBXO40, FCER1G, FCHSD2, FCN3, FDFT1, FERMT2, FEZ2, FGF11, FGF14, FGF21, FGFR1, FGFR2, FGL2, FHOD1, FICD, FITM2, FKBP10, FKBP11, FKBP1B, FKBP6, FKBP9, FLNA, FLRT2, FLT1, FLT4, FMNL2, FMR1, FN3KRP, FNIP1, FOXD3, FOXI3, FOXJ1, FOXL2, FOXN1, FOXP3, FOXS1, FPGS, FRMD5, FRMPD3, FSCN2, FSD1, FUCA2, FYTTD1, FZD10, FZD6, FZD8, G6PD, GAB1, GABBR2, GABRA3, GABRQ, GABRR3, GADD45A, GAL, GALNT12, GALNT14, GALNT16, GAPDHS, GAREM1, GARIN1A, GARIN5A, GASK1B, GATA2, GBX2, GCGR, GCKR, GDAP1, GDF1, GDPD1, GDPD2, GDPGP1, GEMIN4, GFPT2, GGA1, GGA3, GGCX, GGN, GGT7, GHSR, GINM1, GIPC2, GJA4, GJA5, GJB5, GLA, GLDN, GLG1, GLI1, GLI2, GLIS1, GLMP, GLRB, GLT1D1, GMCL1, GMEB2, GMNC, GMPR, GMPS, GNE, GNG12, GNG4, GOLGA5, GOLGB1, GOPC, GPAA1, GPAM, GPAT2, GPBAR1, GPD2, GPI, GPLD1, GPR132, GPR135, GPR143, GPR146, GPR20, GPR22, GPR4, GPR63, GPR83, GPRC5C, GPRIN3, GRAMD1B, GRAMD2B, GRAP2, GRB10, GRB14, GRB7, GREB1, GREB1L, GREM2, GRID2IP, GRIK3, GRIK5, GRIN2D, GRIN3A, GRINA, GRK1, GRK3, GRK7, GRM3, GRP, GRPEL2, GSG1L2, GTF3C4, GTPBP6, GTSF1, GUCY1A1, GUCY1B1, GYS2, HACE1, HACL1, HACL2, HADH, HAS1, HAS2, HAUS6, HBEGF, HCN2, HEATR1, HEATR6, HECW2, HEG1, HELT, HERC4, HERPUD1, HESX1, HEY1, HEY2, HGH1, HHATL, HIC1, HID1, HINT3, HMCES, HMGA1, HMGCS1, HMOX1, HMX1, HNF1B, HOXB8, HPRT1, HPS1, HS1BP3, HSD11B1, HSD11B1L, HSD17B3, HSD17B4, HSF5, HSPA4L, HSPA9, HSPB6, HSPB8, HSPG2, HTR1F, HTR5A, HVCN1, HYAL1, HYDIN, ICA1, ICOSLG, ID4, IDE, IDUA, IER5, IFI30, IFNGR2, IFRD1, IFT172, IGFBP1, IGFBP4, IGFBP5, IGLON5, IGSF21, IGSF22, IGSF3, IGSF5, IGSF8, IHH, IKBKB, IKZF3, IL12RB1, IL13RA1, IL17B, IL17RA, IL17RB, IL18R1, IL1RAP, IL1RAPL2, IL22RA1, IL2RB, IL31RA, IL6R, IMMT, INA, INAFM2, ING1, INKA1, INKA2, INPP4A, INPP5A, INPP5J, INSC, IPO13, IQANK1, IQCK, IRAK2, IRAK4, IRF7, IRF9, IRX6, ISL1, ISL2, ISM1, ITFG1, ITFG2, ITGA1, ITGA10, ITGA11, ITGA2, ITGA3, ITGA4, ITGA9, ITGAL, ITGB4, ITGBL1, ITIH4, ITIH5, ITPKB, ITPRIPL2, IZUMO2, JADE2, JAG1, JAKMIP2, JAM2, JARID2, JMJD6, KANK3, KBTBD13, KCNB1, KCNC2, KCNC4, KCND3, KCNE3, KCNE4, KCNF1, KCNH1, KCNH3, KCNH4, KCNH5, KCNH6, KCNIP4, KCNJ11, KCNJ15, KCNJ16, KCNJ3, KCNJ8, KCNK10, KCNK13, KCNK17, KCNK3, KCNMB2, KCNN3, KCNRG, KCNT1, KCP, KCTD13, KCTD14, KCTD16, KCTD9, KDELR2, KDELR3, KDF1, KDM2A, KHSRP, KIAA0408, KIAA1217, KIAA1549L, KIAA1755, KIF13B, KIF19, KIF1A, KIF1B, KIF21B, KIF23, KIF2A, KIF2C, KIF5A, KIFC2, KIFC3, KIT, KL, KLB, KLF2, KLF4, KLF5, KLF6, KLHDC4, KLHDC9, KLHL11, KLHL14, KLHL23, KLHL26, KLHL30, KLHL36, KLHL4, KNDC1, KPNA4, KRAS, KSR1, KTN1, L1CAM, L3MBTL2, LACC1, LACTBL1, LAG3, LAMB1, LAMC2, LAMC3, LAMP3, LANCL3, LARS1, LAYN, LBH, LCT, LDAF1, LDLRAD4, LEF1, LEPROT, LETM2, LFNG, LGALS3, LGALS4, LGI3, LGSN, LHFPL7, LHX2, LIAS, LIG1, LIMA1, LIMCH1, LIMD1, LIMS2, LIN28A, LINGO1, LIPG, LMAN1, LMAN2L, LMF2, LMTK1, LNX1, LONRF3, LOXL2, LOXL4, LPAR4, LPCAT4, LPGAT1, LPP, LRATD1, LRCH4, LRFN3, LRP3, LRP8, LRPAP1, LRRC24, LRRC32, LRRC38, LRRC3C, LRRC40, LRRC4B, LRRC55, LRRC56, LRRC73, LRRC75B, LRRC8B, LRRFIP2, LRRK1, LRRN3, LRRN4, LRRN4CL, LRSAM1, LSM11, LSM14B, LST1, LTBP2, LTBP4, LTK, LURAP1, LURAP1L, LYN, LYPD6, LYPLAL1, LYSMD2, LYST, LZTS3, M6PR, MAN2A1, MAN2A2, MAN2B1, MANSC1, MAP10, MAP1S, MAP2, MAP2K2, MAP2K5, MAP3K19, MAP3K20, MAP3K6, MAP4K2, MAP6, MAPK4, MAPK8IP1, MARK1, MARVELD2, MASP2, MAST1, MAST4, MAVS, MB21D2, MBNL2, MBTD1, MC2R, MCF2L2, MCTP2, MCUB, MDH1B, MECOM, MED12, MED24, MED26, MEI4, MEOX2, MEST, MET, METTL17, METTL21A, METTL6, MFAP5, MFGE8, MFSD6, MGLL, MGRN1, MGST1, MICAL1, MIGA1, MINAR1, MINDY2, MINDY4, MIPEP, MKS1, MLEC, MLLT1, MLXIPL, MME, MMEL1, MMP15, MMP17, MMP19, MMP9, MMRN1, MNAT1, MOGS, MORC1, MORC2, MORN5, MPP1, MPP4, MPPE1, MRC2, MRNIP, MRPS6, MRTFA, MST1, MTBP, MTCL3, MTCP1, MTIF2, MTM1, MTMR4, MTMR8, MTOR, MTSS2, MTURN, MTUS2, MUC19, MUC5B, MVB12A, MVP, MXRA8, MYADM, MYB, MYCBPAP, MYCT1, MYH10, MYLK2, MYO15A, MYO15B, MYO18A, MYO18B, MYO1C, MYO7A, MYOCD, MYOM3, MYRF, MYRIP, MYT1, N4BP1, NAA25, NADK2, NAGLU, NAPB, NAT9, NAV1, NAV3, NBL1, NCAM2, NCAPG2, NCAPH2, NCEH1, NCKAP5L, NDEL1, NDFIP2, NDRG2, NECAB2, NECTIN1, NECTIN2, NECTIN4, NEGR1, NEK4, NELL2, NENF, NETO2, NEURL3, NEUROG1, NEXMIF, NFASC, NFIA, NFIX, NFKB2, NFKBIA, NFKBIZ, NFXL1, NGF, NGFR, NHLH1, NHSL2, NID2, NIN, NINL, NIPAL1, NIT2, NKAIN4, NKD1, NKX6-2, NLGN2, NLGN3, NLN, NMNAT3, NMS, NMT2, NOA1, NOS1, NOS2, NOS3, NOSTRIN, NOVA1, NOVA2, NOX3, NOXO1, NPAS1, NPBWR2, NPDC1, NPFFR2, NPNT, NPTXR, NPY2R, NR0B2, NR1H4, NR2F2, NRG2, NRIP3, NRM, NSMCE4A, NSMF, NTRK1, NTS, NUCB1, NUDT19, NUDT4, NUDT7, NUMBL, NXPH4, NYAP1, ODAD2, ODAD3, OGDH, OGFRL1, OIT3, OLFM2, OLFML2A, OLFML2B, OLFML3, OLIG1, OMD, OPA1, ORAI3, ORMDL1, ORMDL3, OS9, OSR2, OSTC, OSTF1, OTOF, OTOP2, OVCH2, P2RX5, P2RX6, P3H1, P3H3, P4HA2, PABPN1L, PACS1, PAG1, PAK6, PALB2, PALLD, PANK4, PANX3, PAPLN, PAPOLG, PAPPA2, PAPSS2, PAQR8, PARM1, PARP3, PARP6, PARP9, PARVB, PARVG, PCDH1, PCDH12, PCDH15, PCGF5, PCK1, PCLAF, PCMTD2, PCNX2, PCP4, PCSK2, PCSK6, PCTP, PCYOX1, PDE1A, PDE3A, PDE3B, PDE7B, PDE8B, PDE9A, PDGFB, PDGFRB, PDIA2, PDIA5, PDLIM2, PDPR, PDSS2, PDXDC1, PDXK, PDXP, PDZRN3, PEA15, PECAM1, PELP1, PER3, PEX14, PFKFB2, PGAP3, PGF, PGLS, PGM3, PGM5, PGPEP1L, PGR, PHF21A, PHF21B, PHKA1, PHLDB1, PHOX2A, PHYHIP, PHYHIPL, PI16, PIAS2, PID1, PIGC, PIGL, PIGN, PIGP, PIGT, PIGU, PIGV, PIGY, PIK3C2B, PIK3R1, PIK3R6, PIM3, PINK1, PITPNM2, PITPNM3, PIWIL2, PKD2, PKMYT1, PKNOX1, PKNOX2, PKP2, PLA2G10, PLA2G12B, PLA2G15, PLA2R1, PLAC9, PLBD2, PLCG1, PLCXD2, PLD2, PLEC, PLEKHD1, PLEKHG1, PLEKHG3, PLEKHH2, PLEKHH3, PLLP, PLN, PLP2, PLPP1, PLPP2, PLPP7, PLPPR2, PLPPR3, PLSCR3, PLXNA3, PLXNC1, PLXND1, PMFBP1, PMP22, PMPCB, PNCK, PNPLA2, PODN, POF1B, POFUT4, POGLUT3, POLD1, POLR3A, POMGNT1, POMT1, PORCN, POU2AF1, POU2AF3, POU4F2, PPARG, PPARGC1B, PPEF1, PPEF2, PPFIA3, PPFIA4, PPIB, PPL, PPM1N, PPP1R13L, PPP1R14C, PPP1R15A, PPP1R16A, PPP1R16B, PPP1R1B, PPP1R1C, PPP1R3E, PPP1R3F, PPP1R42, PPP2R3A, PPP2R5B, PPP3CA, PRADC1, PRAF2, PRCP, PRDM10, PRDM5, PREX1, PRG4, PRICKLE4, PRKAA1, PRKAG2, PRKAG3, PRKCA, PRKCG, PRKCSH, PRKD1, PRKG2, PRKX, PRMT3, PROK2, PRPH, PRR11, PRR12, PRR15L, PRR36, PRR5L, PRRG2, PRRT3, PRSS12, PRSS23, PRSS35, PRSS8, PRUNE1, PRXL2C, PSD, PSD2, PTAR1, PTCH2, PTDSS1, PTEN, PTGER1, PTGFRN, PTGIR, PTK2B, PTK6, PTK7, PTN, PTPN13, PTPN22, PTPN5, PTPRC, PTPRE, PTPRF, PTPRJ, PTPRN2, PTPRR, PTPRU, PTX4, PXDN, PYGM, PYROXD2, QTMAN, QTRT1, R3HDM1, RAB11FIP5, RAB15, RAB26, RAB28, RAB2A, RAB31, RAB3A, RAB3D, RAB3GAP2, RAB40B, RAB44, RABAC1, RAD51B, RAD51D, RADIL, RALGAPA2, RAMP2, RANBP3L, RANGAP1, RAPGEF4, RAPGEFL1, RARG, RASAL3, RASGEF1B, RASGRF1, RASGRP1, RASGRP2, RASGRP3, RASGRP4, RASIP1, RASL12, RASSF10, RBM33, RBM48, RBMS3, RBP7, RBPMS2, RCAN2, RCCD1, RCN1, RCN2, RCN3, RCSD1, RDH8, REC8, RELL1, REM2, RESF1, RET, RETSAT, REXO4, RFC1, RFNG, RFTN2, RFWD3, RFX2, RGL1, RGL2, RGS13, RGS2, RGS7, RGS7BP, RHBDD2, RHBDL1, RHBDL2, RHBDL3, RHCG, RHEB, RHEBL1, RHOC, RHOJ, RIBC1, RIDA, RIMBP2, RIMKLB, RIMS4, RIN1, RIN2, RING1, RIPK4, RNF130, RNF149, RNF169, RNF185, RNF207, RNF208, RNF43, RNLS, ROBO4, RORC, RPA3, RPAP2, RPGRIP1, RPH3A, RPL3L, RPN2, RPRD2, RPS6KA1, RPS6KA4, RPS6KC1, RPS6KL1, RPUSD2, RRAD, RRBP1, RRP9, RSPH1, RSPO3, RSU1, RTN3, RUFY2, RUFY3, RUFY4, RUNDC3B, RUSC1, RUSC2, RXFP1, RXRG, S100A10, S100A14, S1PR2, S1PR3, SACK1D, SACK1E, SALL1, SALL3, SARS2, SATB1, SAXO2, SCAP, SCARA3, SCARB1, SCG2, SCLY, SCN4B, SCNN1A, SCNN1B, SCUBE2, SCUBE3, SDC2, SDK2, SEBOX, SEC24D, SEC61A1, SECISBP2, SELENOF, SELENOI, SELENOS, SELENOT, SEMA5B, SEMA6C, SEMA6D, SERINC4, SERPINE1, SERPINF1, SERPINF2, SERPING1, SETD5, SETD9, SEZ6, SEZ6L, SF1, SF3B2, SFRP1, SGCD, SGCG, SGIP1, SGK1, SGMS2, SGPL1, SGSH, SGSM1, SGSM2, SGTB, SH2B2, SH2D3C, SH2D4A, SH3BP2, SH3GLB2, SH3RF1, SH3RF2, SH3TC1, SH3TC2, SHARPIN, SHC2, SHE, SHISA8, SHISA9, SHOX2, SHQ1, SIAH2, SIDT1, SIPA1, SIPA1L3, SIRAL1, SKA3, SKAP1, SKIC3, SLC10A7, SLC12A3, SLC12A4, SLC13A1, SLC13A2, SLC13A3, SLC15A2, SLC15A3, SLC16A12, SLC16A14, SLC16A5, SLC16A6, SLC17A9, SLC18A3, SLC18B1, SLC19A1, SLC19A3, SLC1A5, SLC22A16, SLC22A17, SLC22A3, SLC22A31, SLC22A5, SLC24A2, SLC25A13, SLC25A18, SLC25A30, SLC25A31, SLC25A32, SLC25A44, SLC25A47, SLC26A5, SLC27A1, SLC27A4, SLC28A3, SLC29A3, SLC2A6, SLC2A8, SLC30A2, SLC30A3, SLC35B4, SLC35E3, SLC35E4, SLC35F2, SLC35F3, SLC35G1, SLC36A4, SLC37A2, SLC37A4, SLC38A4, SLC38A9, SLC39A13, SLC39A14, SLC39A4, SLC41A2, SLC41A3, SLC44A1, SLC45A4, SLC46A1, SLC46A2, SLC4A11, SLC4A4, SLC4A8, SLC4A9, SLC51A, SLC52A2, SLC5A1, SLC5A10, SLC5A11, SLC5A2, SLC5A9, SLC66A3, SLC67A2, SLC6A15, SLC6A2, SLC6A6, SLC6A7, SLC75A1, SLC7A14, SLC7A4, SLC7A5, SLC7A7, SLC7A8, SLC7A9, SLC8A2, SLC9A7, SLC9A9, SLCO1B3, SLCO1C1, SLCO2A1, SLCO4C1, SLIT1, SLITRK6, SMAD1, SMAD9, SMAGP, SMARCC1, SMARCD2, SMARCD3, SMIM14, SMNDC1, SMO, SMPD1, SMPDL3B, SMTNL2, SNAI2, SNAP47, SNAP91, SNAPC3, SNRK, SNTB2, SNTG1, SNX16, SOCS7, SOD3, SORBS1, SORBS2, SORCS2, SORL1, SOSTDC1, SOX17, SOX18, SOX2, SOX7, SP7, SPAG8, SPATA13, SPATA16, SPATA18, SPATA4, SPATS2L, SPCS2, SPDEF, SPEF1, SPIDR, SPINT1, SPMIP10, SPNS2, SPOCD1, SPON2, SPPL3, SPRED1, SPRED3, SPRY3, SPRY4, SPTBN1, SPTBN2, SPTBN4, SPTSSB, SQLE, SRD5A2, SRPRA, SSRP1, SSTR5, ST3GAL6, ST6GAL2, ST6GALNAC5, ST7, ST8SIA5, STAB1, STAB2, STAMBPL1, STAP2, STARD3, STARD9, STAT4, STBD1, STC2, STIM1, STING1, STK32A, STK39, STOX2, STUB1, STX12, STX1A, STX4, SULT2B1, SULT4A1, SURF4, SV2A, SV2B, SVOP, SYBU, SYCN, SYDE1, SYK, SYNDIG1L, SYNGR3, SYNPO, SYPL2, SYT12, SYT16, SYT3, SYT7, SYT9, SYTL1, SYTL3, SYTL4, SYTL5, TACC1, TAF1C, TAF1D, TAFA5, TAGAP, TAGLN2, TAMALIN, TANGO6, TASP1, TBC1D1, TBC1D16, TBC1D24, TBC1D30, TBC1D5, TBC1D8, TBC1D9, TBCD, TBX2, TCF24, TCF7, TCP11L1, TCTN3, TDRD10, TDRD9, TDRKH, TECPR2, TENT2, TEP1, TERF2, TERF2IP, TESK1, TEX261, TEX264, TEX9, TFB2M, TFCP2, TFCP2L1, TFPI2, TGFA, TGFB3, TGFBR3L, TH, THAP8, THBS2, THBS3, THBS4, THOC6, THSD1, TIE1, TIGD1, TIMELESS, TIMMDC1, TIMP2, TIMP4, TINF2, TIPARP, TJP3, TLCD3B, TLR3, TLX3, TM4SF18, TM4SF4, TMA16, TMBIM6, TMED2, TMED9, TMEFF2, TMEM119, TMEM120A, TMEM123, TMEM130, TMEM132E, TMEM144, TMEM147, TMEM150C, TMEM171, TMEM179, TMEM192, TMEM209, TMEM215, TMEM218, TMEM229B, TMEM240, TMEM243, TMEM259, TMEM267, TMEM278, TMEM42, TMEM52, TMEM54, TMEM59L, TMEM63C, TMEM64, TMEM72, TMEM87A, TMPRSS6, TMPRSS9, TMX2, TNC, TNFAIP2, TNFAIP3, TNFAIP6, TNFRSF11B, TNFSF11, TNFSF13B, TNIP3, TNK1, TNS1, TOM1L1, TOMM70, TONSL, TOR1B, TOX, TP53I11, TP63, TPP1, TPPP3, TPR, TPRN, TPST1, TPST2, TRAF2, TRAK1, TRAPPC12, TRAPPC3L, TRIB3, TRIL, TRIM13, TRIM14, TRIM16, TRIM3, TRIM35, TRIM37, TRIM46, TRIM67, TRIM71, TRIM9, TRMT1, TRPC5, TRPM1, TRPM2, TRPM6, TRPM8, TRPS1, TRRAP, TSC22D1, TSFM, TSHZ2, TSLIG3A, TSPAN15, TSPAN31, TSPAN7, TSPEAR, TSPOAP1, TSSC4, TSSK4, TSTD1, TTC28, TTC38, TTC4, TTC7B, TTC9, TTLL10, TTLL5, TUFM, TUSC1, TXNDC16, TYMS, TYRP1, TYW1, UBASH3A, UBE2U, UBE3D, UBOX5, UBXN11, UCHL1, UCN, UGGT2, UNC13B, UNC13C, UNC5A, UNC5D, UNC79, UNG, UPB1, UPK1A, UPP2, USH1C, USHBP1, USP19, USP54, UTP25, UVRAG, VAMP1, VARS1, VARS2, VASN, VAV3, VAX1, VEGFA, VGLL3, VIP, VIPR2, VKORC1L1, VNN1, VOPP1, VPS50, VPS9D1, VRTN, VSIG1, VSIG10, VSIG10L2, VSTM2A, VSTM4, VWA1, VWA3B, VWA8, WDCP, WDHD1, WDR11, WDR12, WDR31, WDR43, WDR44, WDR54, WDR62, WDR75, WDR76, WDR77, WEE1, WEE2, WFDC1, WFIKKN1, WWP2, XKR6, XKR8, XPC, XPO5, XYLB, XYLT2, YIPF3, YPEL4, ZBTB16, ZBTB4, ZBTB47, ZBTB7C, ZC3H12D, ZC3H3, ZDHHC15, ZDHHC18, ZDHHC24, ZDHHC4, ZDHHC7, ZDHHC9, ZEB1, ZFHX2, ZFYVE9, ZMYND10, ZNF142, ZNF366, ZNF367, ZNF423, ZNF469, ZNF507, ZNF541, ZNF638, ZNRF3, ZP2, ZRANB3, ZSWIM5, ZYG11B, ZZEF1
Column: pgen.1009465.s005.xlsx-ZZC1_ZWC1_Combo-ZW_Clust1_All

Genes (1061): A1CF, AAAS, AASS, ABAT, ABCD2, ABHD12B, ABHD18, ABHD2, ABI3BP, ABRAXAS1, ACAD10, ACADS, ACAP1, ACAT1, ACAT2, ACMSD, ACOT9, ACSL1, ACSL5, ACTN4, ACVR1, ACVRL1, ADAD2, ADAM12, ADAM23, ADAM28, ADAMTS20, ADAMTS4, ADAMTS5, ADCK1, ADCY3, ADGRG2, ADGRL1, ADORA2A, ADPRH, ADRA2A, ADRA2B, AGBL5, AGFG2, AGPAT2, AGPAT3, AGPAT4, AIDA, AKAP6, ALDH1A3, ALDH8A1, ALG13, ALG3, ALLC, ALOX5AP, ALPK2, AMD1, AMHR2, AMN, AMOTL1, ANGPT1, ANKRD13B, ANKRD54, ANO4, ANO5, ANPEP, AOC3, APBA2, APOH, APOLD1, APOM, AQP10, AQR, ARHGAP18, ARHGAP26, ARHGAP33, ARHGAP40, ARHGEF10, ARMC9, ARNT2, ARSB, ASB9, ASF1B, ASIP, ASRGL1, ASTN2, ATCAY, ATF7IP2, ATG10, ATP1B2, ATP6V1B1, ATP8B2, ATRIP, AXDND1, AXL, B3GAT3, B3GNT9, BACE2, BANF2, BBS7, BCAM, BCAP31, BDKRB2, BEGAIN, BEST2, BGN, BICC1, BMP1, BMP2, BMP6, BNC2, BNIPL, BOC, BRINP2, BRMS1L, BSCL2, BTBD17, BTD, C1GALT1, C1QTNF1, C5AR1, C6, CA4, CACNA1D, CACNG8, CADM4, CALB2, CALCRL, CAMK1, CAMKMT, CANT1, CAPSL, CARTPT, CATSPER4, CATSPERT, CAV1, CAVIN1, CBR4, CCDC13, CCDC159, CCDC68, CCDC77, CCNB1IP1, CCNP, CD164, CD320, CD34, CD38, CD40, CD79A, CD81, CD93, CD96, CD99L2, CDC25B, CDC25C, CDC42BPG, CDC50A, CDC6, CDC7, CDCA7, CDCA7L, CDH22, CDH26, CDH5, CDHR1, CDK20, CDK5R2, CDKN2C, CELF3, CENPF, CEP41, CERCAM, CERS1, CFAP126, CFAP52, CGRRF1, CHD3, CHMP4C, CHPF, CHRDL2, CHST10, CHST14, CHST2, CHTF18, CIITA, CIZ1, CLCN3, CLCN4, CLMN, CLSTN3, CNNM2, CNOT9, CNTN5, COG1, COL12A1, COL5A1, COL5A2, COL5A3, COL6A1, COL8A2, COLEC10, COLQ, COPS2, CORO1A, CORO1C, CPA6, CPAMD8, CPE, CPEB1, CPED1, CPQ, CPT1C, CPVL, CRACR2A, CRACR2B, CRISPLD2, CRYBB2, CRYBG2, CSF1R, CSMD1, CSMD3, CSPG5, CTC1, CTNNBIP1, CTNS, CTSH, CUBN, CUL1, CYFIP1, CYLD, CYTIP, DAD1, DAO, DCHS1, DCST2, DDC, DDR2, DDX1, DDX11, DDX25, DDX27, DDX51, DEPDC7, DEPTOR, DGAT1, DGKZ, DGUOK, DHCR24, DHX37, DIO2, DIO3, DMGDH, DMRTB1, DNAI7, DNAJC22, DNM1, DNTTIP2, DOCK10, DOCK4, DOCK6, DPAGT1, DPH3, DPP6, DRC9, DST, DUSP15, DUSP8, DUSP9, DYDC1, ECEL1, ECM1, ECPAS, EDA, EDNRA, EEIG2, EFCAB5, EFEMP1, EFNA1, EFNA3, EFNA4, EHBP1, ELAPOR1, ELAVL2, ELAVL3, ELAVL4, ELFN1, ELL, ELMOD1, ELMOD3, ELN, ELOVL4, EMC1, EMC6, EML3, ENC1, ENKD1, ENTPD2, ENTPD6, ENTPD8, ENTREP3, EPAS1, EPB41L3, EPHB2, EPHB3, EPHX3, EPHX4, EPS8L3, ERCC6L, ERICH5, ERN1, ESAM, ESPL1, ESR1, ESRRB, EVI2A, EXOC3L1, EXOSC9, EXTL1, F11R, FA2H, FAAH2, FAM149A, FAM169A, FAM171A2, FAM180B, FAM219A, FAM219B, FAM78B, FAM89A, FANCD2, FARP2, FASTKD2, FBXL16, FCER1G, FCHSD2, FCN3, FEZ2, FGFR1, FGFR2, FHOD1, FITM2, FKBP10, FKBP11, FLT4, FMR1, FNIP1, FOXI3, FOXJ1, FPGS, FRMPD3, FSCN2, FSD1, FUCA2, FYTTD1, FZD8, GAB1, GABBR2, GAL, GALNT14, GALNT16, GAPDHS, GATA2, GCGR, GCKR, GDF1, GDPD1, GEMIN4, GFPT2, GGA3, GGT7, GINM1, GIPC2, GJA4, GJA5, GJB5, GLA, GLDN, GLMP, GLT1D1, GMCL1, GMEB2, GMNC, GNE, GOLGA5, GOLGB1, GOPC, GPAA1, GPAM, GPD2, GPI, GPR135, GPR143, GPR146, GPR20, GPRC5C, GRAMD1B, GRAMD2B, GRAP2, GREM2, GRIN2D, GRM3, GTF3C4, GTPBP6, GTSF1, GYS2, HACE1, HACL1, HACL2, HAS2, HAUS6, HERC4, HESX1, HINT3, HMX1, HNF1B, HPRT1, HSD11B1L, HSF5, HSPA4L, HSPA9, HSPG2, HTR1F, HTR5A, HYDIN, IDE, IDUA, IER5, IFNGR2, IGFBP1, IGFBP5, IGLON5, IGSF22, IGSF3, IL12RB1, IL13RA1, IL17RB, IL1RAP, IL22RA1, IMMT, INPP5A, INPP5J, INSC, IPO13, IQCK, IRAK4, ISL1, ISM1, ITGA1, ITGA11, ITGA2, ITGA3, ITGA4, ITGA9, ITIH4, ITPKB, IZUMO2, JADE2, JAG1, JMJD6, KCNB1, KCNC2, KCNC4, KCNE4, KCNF1, KCNH1, KCNH3, KCNH5, KCNJ16, KCNJ3, KCNK13, KCNK3, KCNMB2, KCNT1, KCP, KCTD13, KCTD14, KCTD16, KCTD9, KHSRP, KIAA1549L, KIF1A, KIF21B, KIF23, KIF2C, KIFC2, KL, KLF4, KLHL11, KLHL30, KLHL4, KNDC1, KPNA4, L1CAM, LACC1, LACTBL1, LAG3, LAMB1, LANCL3, LARS1, LEPROT, LFNG, LGALS3, LGALS4, LHFPL7, LHX2, LIAS, LIG1, LIMA1, LIMCH1, LIMD1, LIMS2, LIN28A, LIPG, LMAN1, LMAN2L, LNX1, LPAR4, LPCAT4, LPGAT1, LPP, LRCH4, LRP3, LRPAP1, LRRC32, LRRC40, LRRC4B, LRRC56, LRRC8B, LRRFIP2, LRRN4, LRRN4CL, LRSAM1, LTK, LYPLAL1, LYST, M6PR, MAN2A1, MAN2A2, MAN2B1, MAP2K5, MAP4K2, MAPK4, MARVELD2, MAST1, MAST4, MAVS, MB21D2, MBTD1, MED12, MED24, MED26, MEOX2, MEST, MET, METTL21A, MFAP5, MFGE8, MFSD6, MGST1, MKS1, MLEC, MLXIPL, MME, MMP15, MMRN1, MOGS, MORC2, MPP4, MPPE1, MRNIP, MRPS6, MTBP, MTCL3, MTCP1, MTIF2, MTM1, MTUS2, MUC19, MUC5B, MVB12A, MYCBPAP, MYCT1, MYO15A, MYO15B, MYO18A, MYO18B, MYRF, N4BP1, NAGLU, NAT9, NAV3, NCAM2, NCAPG2, NCEH1, NCKAP5L, NDEL1, NDFIP2, NECTIN1, NECTIN4, NEGR1, NEK4, NENF, NEUROG1, NFASC, NFKBIA, NFXL1, NID2, NINL, NIT2, NKAIN4, NLGN3, NMS, NMT2, NOA1, NOS1, NOS2, NOXO1, NPAS1, NPNT, NPTXR, NR0B2, NR1H4, NSMCE4A, NTRK1, NTS, NUCB1, NUMBL, NYAP1, ODAD2, OLFM2, OLFML3, OLIG1, OMD, ORMDL3, OTOF, OVCH2, P2RX5, P3H3, PAG1, PANK4, PAPLN, PAPOLG, PARP6, PARP9, PARVB, PCDH1, PCDH12, PCDH15, PCMTD2, PCNX2, PCP4, PCSK2, PCTP, PCYOX1, PDE7B, PDIA2, PDPR, PDSS2, PDXDC1, PECAM1, PER3, PEX14, PFKFB2, PGAP3, PGF, PGM3, PGPEP1L, PHYHIPL, PI16, PIAS2, PIGP, PIGT, PIGU, PIGY, PKNOX1, PLA2G10, PLA2G12B, PLBD2, PLCXD2, PLEKHD1, PLLP, PLP2, PLPP2, PLXNA3, PMP22, PMPCB, POLD1, POMGNT1, POMT1, PORCN, POU2AF3, POU4F2, PPARGC1B, PPFIA4, PPL, PPP1R14C, PPP1R16A, PPP1R1C, PPP1R3E, PPP1R42, PRAF2, PRCP, PRDM10, PRDM5, PRG4, PRICKLE4, PRKAG2, PRKCA, PRKG2, PRKX, PRPH, PRR11, PRR12, PRRG2, PRRT3, PRSS12, PRSS35, PRUNE1, PTAR1, PTCH2, PTDSS1, PTGFRN, PTGIR, PTK6, PTPRC, PTPRE, PTPRF, PTPRU, PTX4, PXDN, PYGM, QTRT1, RAB26, RAB31, RAB3GAP2, RAB40B, RAB44, RABAC1, RAMP2, RANBP3L, RAPGEF4, RASAL3, RASGRF1, RASGRP2, RBM33, RBMS3, RBP7, RCAN2, RCCD1, RCN2, RCN3, RDH8, RELL1, RESF1, RFNG, RFTN2, RGL1, RGS7, RHBDL2, RHCG, RHEB, RHEBL1, RIBC1, RIDA, RIMS4, RIN1, RIPK4, RNF130, RNF207, RNLS, RPA3, RPAP2, RPGRIP1, RPN2, RPS6KA1, RPS6KA4, RPS6KC1, RPS6KL1, RPUSD2, RRAD, RRP9, RSPH1, RSPO3, RSU1, RTN3, RUFY2, RUSC2, RXRG, S100A14, SACK1D, SATB1, SCAP, SCARB1, SCLY, SCNN1A, SCNN1B, SDK2, SEBOX, SEC61A1, SECISBP2, SELENOF, SELENOI, SELENOT, SEMA5B, SERINC4, SERPINF1, SERPINF2, SETD9, SEZ6, SEZ6L, SF1, SF3B2, SGCG, SGIP1, SGPL1, SGSM1, SGSM2, SH2B2, SH3BP2, SH3GLB2, SH3RF2, SH3TC1, SH3TC2, SHQ1, SIAH2, SIPA1L3, SIRAL1, SKIC3, SLC10A7, SLC12A4, SLC13A1, SLC13A3, SLC16A12, SLC16A14, SLC16A5, SLC17A9, SLC18A3, SLC19A3, SLC22A16, SLC22A17, SLC24A2, SLC25A30, SLC25A31, SLC25A32, SLC26A5, SLC27A1, SLC28A3, SLC2A6, SLC30A3, SLC35B4, SLC35F3, SLC35G1, SLC38A4, SLC38A9, SLC39A14, SLC41A3, SLC44A1, SLC45A4, SLC46A1, SLC46A2, SLC51A, SLC5A1, SLC5A2, SLC66A3, SLC6A2, SLC75A1, SLC7A4, SLC7A5, SLC7A7, SLC8A2, SLC9A7, SLC9A9, SLCO1B3, SLCO4C1, SLIT1, SLITRK6, SMAD9, SMARCD2, SMNDC1, SMO, SMPD1, SNAP91, SNTB2, SNX16, SOD3, SORBS1, SORBS2, SORL1, SOSTDC1, SOX18, SP7, SPAG8, SPATA16, SPEF1, SPIDR, SPMIP10, SPON2, SPPL3, SPTBN1, SPTBN2, SQLE, SRD5A2, SRPRA, SSRP1, SSTR5, ST3GAL6, ST6GALNAC5, ST8SIA5, STAB1, STAMBPL1, STAP2, STARD3, STC2, STX1A, SULT2B1, SURF4, SVOP, SYBU, SYDE1, SYK, SYT9, SYTL3, SYTL4, SYTL5, TAF1D, TAFA5, TAGAP, TAGLN2, TAMALIN, TBC1D1, TBC1D16, TBCD, TCP11L1, TCTN3, TDRD10, TDRD9, TENT2, TERF2, TEX261, TEX264, TFB2M, TFCP2L1, THBS2, TIMELESS, TIMP2, TIMP4, TINF2, TLR3, TLX3, TM4SF18, TM4SF4, TMA16, TMBIM6, TMED2, TMED9, TMEM119, TMEM123, TMEM132E, TMEM144, TMEM150C, TMEM171, TMEM192, TMEM209, TMEM229B, TMEM240, TMEM259, TMEM267, TMEM42, TMEM52, TMEM72, TMEM87A, TMPRSS6, TMPRSS9, TMX2, TNC, TNFAIP2, TNFAIP6, TNFRSF11B, TNIP3, TOR1B, TP63, TPP1, TPPP3, TPR, TPRN, TPST1, TPST2, TRAF2, TRAK1, TRAPPC12, TRIL, TRIM16, TRIM37, TRIM46, TRPM8, TRPS1, TSFM, TSPAN15, TSPAN31, TSPAN7, TSPEAR, TSPOAP1, TSSK4, TTC4, TTC7B, TTLL10, TTLL5, TUFM, TUSC1, TYMS, UBE2U, UCN, UGGT2, UNC13B, UNC13C, UNC5A, UNC5D, UNG, UPB1, UPK1A, USH1C, USP19, UTP25, UVRAG, VARS1, VARS2, VASN, VAV3, VAX1, VEGFA, VIPR2, VKORC1L1, VNN1, VSTM2A, VSTM4, VWA8, WDR11, WDR31, WDR62, WDR75, WEE1, WEE2, WWP2, XKR8, XPC, XYLB, YIPF3, ZBTB47, ZC3H12D, ZC3H3, ZDHHC18, ZDHHC24, ZDHHC4, ZFHX2, ZFYVE9, ZMYND10, ZNF142, ZNF367, ZNF423, ZNF507, ZNF638, ZNRF3, ZRANB3, ZSWIM5, ZYG11B
Column: pgen.1009465.s005.xlsx-ZZC1_ZWC1_Combo-ZW_Clust1_Unique

Paper: PMC8049264 (part 2 of 4)
